Gene lists read by software from the paper's tables and supplementary files (Rummagene). Names were converted to human gene symbols, whatever the organism studied; row order is not kept.

Genes (94): AFP ANGPTL3 ANGPTL4 ANGPTL6 CCL1 CCL11 CCL13 CCL15 CCL17 CCL19 CCL2 CCL20 CCL21 CCL22 CCL26 CCL27 CCL3 CCL4 CCL5 CCL7 CCL8 CFD CSF1 CSF2 CSF3 CXCL1 CXCL10 CXCL11 CXCL13 CXCL3 CXCL5 CXCL6 CXCL8 CXCL9 EGF FABP1 FGF19 FGF2 FGF21 FGF23 FLT3LG GCG GHRL GIP HGF IAPP IFNA2 IFNG IFNL1 IFNL2 IL10 IL11 IL12A IL12B IL13 IL15 IL16 IL17A IL1A IL1B IL2 IL20 IL21 IL33 IL4 IL5 IL6 IL7 IL9 INS KITLG LCN2 LEP LIF LTA MMP1 MMP10 MMP12 MMP13 MMP2 MMP3 MMP7 MMP9 NGF PPBP PYY SERPINE1 TGFA TNF TNFSF10 TPO TSLP VEGFA XCL1
Column: pone.0167001.s001.xlsx-Table_A-Unnamed_1
Caption: biomarkers for the focussed screen were chosen from the pilot data (Table A in **S1 File**)  Table A. Associations of 132 serum analytes measured in 70 patients with Chronic Liver Disease (35xF4, 35xF0) with liver fibrosis, activity, steatohepatitis, steatosis and ELF score. Differential analyte expression with histological features was analysed by t-test with Bonferroni-Holm correction, and correlation with ELF score was analysed by spearman correlation. Table B. Associations of 44 serum analytes measured in 432 patients with Chronic Liver Disease with liver fibrosis, activity, steatohepatitis, steatosis and ELF score. Differential analyte expression with histological features was analysed by t-test with Bonferroni-Holm correction, and correlation with ELF score was analysed by spearman correlation. Table C. ELISA Model for the prediction of significant fibrosis (METAVIR F2-4) Table D. Multivariate logistic regression model for the prediction of moderate-severe disease activity (METAVIR Grade 2–3) (n = 430 patients). Table E. Multivariate logistic regression model for the prediction of steatohepatitis (n = 400 patients).(XLSX)  Click here for additional data file

Genes (40): AFP ANGPTL4 CCL11 CCL15 CCL17 CCL2 CCL22 CCL26 CCL5 CCL7 CFD CXCL1 CXCL10 CXCL13 CXCL5 CXCL8 EGF FGF2 FGF21 FGF23 HGF IL10 IL17A IL20 IL33 IL6 IL7 LCN2 LTA MMP1 MMP10 MMP2 MMP7 MMP9 SERPINE1 TGFA TIMP1 TNF TPO TSLP
Column: pone.0167001.s001.xlsx-Table_B-Unnamed_1

Genes (5): ADIPOQ CXCL8 MMP2 MMP7 RENBP
Column: pone.0167001.s001.xlsx-Table_E-Supplementary_Table_E_Multivariate_logistic_regression_model_for_the_prediction_of_steatohepatitis_n_400_patients

Paper: PMC5115865
